Paper: PMC8244196 (part 1 of 4)
Source: Rummagene, which extracts columns of genes from supplementary tables. Genes are given as human symbols even where the study used another organism, and not in the table's order.

Column: 12906_2021_3340_MOESM6_ESM.xlsx-Centrality_Analysis-Unnamed_1
Caption: degree centrality scores for all genes in the subnetworks are given in Supplementary Table **3**  Additional file 6: Supplementary Table 3. Results of subnetwork betweenness- and degree centrality analysis
Genes (1388): PIP4K2A ABLIM1 RAD50 CD14 SYNE2 PCCA ELP4 KATNIP GCH1 H2AC21 RFC1 ANOS1 NXF1 RSU1 SMARCA2 H3C4 ELMO3 ZC3H14 ATP5MK AKAP13 DDAH1 FHL3 SHROOM2 KLHL18 DACH1 DTWD1 TYW1 ANKZF1 MAP7D1 DIP2C UBE2D2 NR5A2 RAP1GAP CTNNAL1 KHDC4 KIF20B TRIM25 DTNA SLC7A5 DOCK11 TRRAP SLC30A1 MTF1 ANKMY2 ZMYND8 PMPCB SERINC2 RNGTT EXOSC9 APOBEC3H HSDL2 PLAU ZDHHC14 ARRDC4 BTRC HEY2 ABCC10 ZNF211 EPHB3 SMYD2 MEF2D TRIM11 ANKRD50 FBXL20 CRADD NOAZFP EXT1 RNF216 CDC42SE2 POLR3B ABCD1 DDRGK1 SORT1 ISCU PDE3B HBA1 OVOL2 TMEM134 LRIG1 EXOC4 RBM24 ESRRA CDK6 MED27 SMYD3 FECH ZFYVE1 SLC7A11 GK ATP9B KIAA0513 SLC6A8 RBMX CRY2 VPS54 MRPL1 BMP7 THADA TRIM16 EPS8 SLC3A2 MCM6 NME7 MAP3K20 MCM10 HLA-F MTREX NAT9 ADCK1 IRF7 NUP210 IRF1 RC3H2 SCMH1 SYNM GPR3 GCLM TOPBP1 EPHA4 PRICKLE3 SPATA20 TAOK2 OSBPL8 ITPR1 FUT8 ZNF669 CAMK2D RPS6KC1 ARSB POLD1 CELSR3 RASA1 COG1 TPD52L1 EFHC1 SMC4 PDS5A TMPRSS2 RBM47 ZNF362 OSGIN1 MBOAT1 SSH2 LPXN HPCAL1 FAM193A BAK1 AGL ZNF12 ATF3 IFT74 USP6NL RETREG1 LDHD PRLR SORL1 ID2 TP53I3 GSK3B ATG2A CASK MKI67 PHLDA3 HNRNPH3 SMARCE1 USP9X SLC12A4 MXD4 FAR2 RNASEH1 UNC5A NASP UVRAG RABGAP1 DEPDC1B DNAJC15 ACAD11 KATNAL2 PREX1 ACSS1 DUSP14 ARID5B RNF144A EHBP1 PLCB1 SESN1 USP18 EAF2 ABCF2 LGMN MAD1L1 ADD3 LMF2 GHR FBXW5 ZFAND3 ENC1 IPO11 BCAR1 RALGAPA1 FARS2 HSPA6 SBSN TBL1X SLC9A8 PDCD6IP FANCC PIM2 STX3 MAGT1 LRRCC1 PAFAH1B1 SSBP2 ZNF574 FIG4 PBX1 SNX13 EML4 MAP3K11 WRN DIAPH3 PPM1D RRM2 TYW1B CBLB PTAFR CCND1 RNF113A MGMT WARS2 CHCHD3 GMPS SPG11 TOP2A PIGK ANO6 STRBP RGS20 H2BC18 CNOT10 SLC44A1 FA2H DCDC2 KHK NDEL1 SENP5 ING3 FLAD1 ARHGDIB KRT18 BTF3L4 XBP1 GNB1L FUS PFKP ZNF408 CYP4F11 PTK2 SYT1 QTMAN DOCK9 DOCK7 MAN2A1 FDXR GTF2B ANO10 UBAC2 TRIM37 CFDP1 VTA1 GINS4 COPG2 STK39 AIFM2 GABBR2 POLA1 ESS2 RSRC1 COG5 ZNF317 MAPT GNPDA1 SLC39A11 PBX3 NSMCE1 NEK11 DTD1 ID1 MAPRE3 ATMIN ITSN1 DBNDD2 IFNGR1 VAMP1 PRKAB1 ZNF629 AIG1 PFAS PATZ1 PRKCH MACF1 SIAH2 DET1 ACBD6 ZNF397 NFKB2 TPD52 MXD1 TNFAIP1 LRWD1 CTSF HERC6 LRRC8A SIK3 ALDH3A1 LEF1 WDR25 MAFG EFHD1 SLC16A6 UTP18 ASB6 XRCC5 LIMS1 FXYD6 PLEKHA7 TGFBR3 OPA1 GNAQ TMEM131 PHLPP1 POLE2 MTHFD1 CDK5RAP2 PARN PUM2 GOLPH3L PPHLN1 PATJ MSRA MDC1 CHD7 PKIA SGCG WFDC2 DDIT4 USP13 SERGEF AKR1C3 CBR3 MAPK8IP1 GAL ADGRV1 PXDN PAM FBXO45 UST ANKRA2 HPRT1 JARID2 PPP2R5B LPP CPSF6 CABLES1 KIF11 FREM2 KLHL28 RASSF1 DSCC1 KIF16B FLNB RFC3 TMEM70 ELAVL1 DOCK5 RPRM MPPED2 HNRNPA0 KBTBD8 NOCT XPR1 ARHGAP10 BLCAP NARS2 SS18L1 RETSAT PC STK17A BEX2 EFEMP1 ITFG2 FUT4 PARVA TP53INP1 AVEN DIAPH2 TOR2A R3HDM1 PSMB8 TMEM144 KATNAL1 DGKE ABCC4 SPIRE1 RSBN1L ITFG1 SELENOK AKR1C2 BEGAIN SUCLG2 NUFIP1 SMTN RUNDC3B MAGI3 ST8SIA4 SUMF1 KIFAP3 ELOVL6 ZNF383 HSPB8 NR2F2 LARS2 ANAPC10 MLH1 RALGPS2 NUBP1 TSPYL2 ETS2 MYO10 THYN1 RND3 DMWD MED9 PPP1CB VAC14 SERPINB5 DDX10 ZNF25 ZNF324 COBL DHFR2 YPEL3 SLC6A6 TENT5C DDX46 ZMYM3 PDLIM7 TRAFD1 IPO13 TAGLN DCBLD2 RDH10 ROR2 ENO3 PLEKHO2 LMNB1 HPX SLF1 TSEN15 DHODH CCDC92 MAFB MYCN BARD1 KIAA1549 RARA GLS CCDC91 MBNL2 VPS18 SNRPD1 MICA MRPL22 VRK2 GATD1 APBA3 MBNL1 EPS15L1 ZGPAT BCL2 ERCC8 ASCL1 COMMD10 ZCCHC7 HIBCH H2BC5 RAI1 CLEC16A CTSA GATA3 FAM117B CBR1 TRIM46 WDR19 ZBTB43 TCF12 NUP35 GALK2 PRMT3 EPAS1 DNAJA4 DIP2B PEX6 ALDOC TCF3 LCLAT1 CNOT1 DHRS3 FKBP5 DUSP3 USP37 FCHSD2 TMEM63B DYM HERC1 ESR1 SATB2 PLD2 BBS1 RALGPS1 LTB4R MCUB LMNA SLC39A8 CCNY GCC1 SNX29 CHAF1A ZNF526 ALG9 KCTD3 TSEN2 GRM2 GREB1 IFT140 PSMA7 HNRNPA1 TCERG1 TTLL3 DHRSX YAP1 RASD1 IFT88 TMEM127 KIAA0319L SLC25A25 STX8 STK35 WIPI2 RAI14 EID3 LIN9 SLAIN2 FSCN1 ENOX2 GEMIN8 CSRNP2 RAVER2 B3GAT3 ZC3H12A ARNT2 SLC39A10 TNS3 HS6ST2 LHPP TYK2 IFNAR1 CAP2 AFAP1L2 MCM2 FAF1 TLE3 GNG12 ACTA2 NFIA SHROOM3 TIAM1 ISG20 UBE2E3 NDUFS4 DOK7 TLN2 RBMS2 JMJD1C PDGFC CAV1 INPP5A PAK1 CYP46A1 CTNNBL1 NSUN5 PLLP RHBDD2 AP3M2 BCL10 RAD54B KIF1A FBXL6 PMS1 STAG1 IFT20 GADD45A ZFP36L2 SMARCC1 RNF32 COP1 ASB9 DUT UPP1 CHN1 ADGRL2 ASB13 SERBP1 SPATS2L ASAP1 VPS13A IQCN RHBDD3 DNMT1 CRTC2 MTSS1 NBEA EGFL7 NEURL4 SIRT2 GADD45G ASTN2 FBXO30 SETBP1 TRAPPC6A HAS3 WNT3A DNAJB9 FGFR3 RAD51AP1 H2AC17 OSBPL6 MTA3 TANC1 SLC30A3 MAPK8IP3 IL27RA MYH10 TENT5A DDIT3 BAX MGAT1 BNIP1 NCAM2 TNFRSF10B TJAP1 HERC5 PGBD1 RDH5 TTC27 ABHD15 TBX21 SOD2 FRMD8 PKP2 FNDC3B B3GLCT APOL2 MIB2 PTBP2 RBL1 ST3GAL3 GPX3 IFI30 MMUT ADCY1 RRAGC SRBD1 PDZK1 PLXDC2 ABAT APP ESPN MPDZ ZNF468 HMGCL INVS JPH1 FOXO1 TSSK3 MRTFB UHRF1 SASH1 ATP13A2 MYCBP2 RTN4IP1 STOM FARP1 DNAJC19 BCKDHB PLCG2 BEST1 DAPK3 KRI1 SDCBP2 BCAS3 ACOT2 AKIRIN1 INTS7 BAZ2B BATF ST7 CHCHD6 SOX2 H4C3 NUP93 POLQ FUBP1 HNRNPC MRPL54 BIRC6 CHM XYLB NVL ZNF827 CHEK1 SLC7A2 ALDH1A3 TNF BABAM2 CNOT6 CENPP SLC41A1 PAIP1 VAV3 AP3B1 SH3D19 CD68 GLRX DOCK1 HLTF SUSD3 INTS5 HECTD2 CHPF GALNT14 REPS2 NRCAM ARHGAP8 PLD6 ELF5 ATM ELF3 HBA2 GPC4 MT2A SCAPER CLN5 HS2ST1 KLHL21 CD47 MKLN1 GAN EZH2 HLA-A PLOD2 CTSK PRIM1 RAPGEF2 FOSL1 CD99L2 TUBB POLA2 CEP135 PHKB ZNF500 ZHX2 TSC2 EIPR1 PCDHA1 PGM1 TDRD3 PPM1H BMPR2 PCNT CTNND2 BRAF IMMP2L FEZ1 FGGY TOM1 MTHFD1L CEP290 EEIG2 RNF103 NFE2L1 KHDRBS3 WDR81 APOE COMMD7 HSPA2 TESK2 HNRNPD TMEM150A FEM1B ZMYM4 PRKCE NFIB P2RY11 ATG10 LTO1 RND1 SRXN1 ZNRF3 TAP1 PPP1R15A BRCA1 USP34 ARHGAP21 PRNP PKP4 RIPK4 CRELD1 TSPAN5 IRF6 PGR MAP2K5 DLGAP5 B9D1 GRPR KNTC1 SP4 SLC20A2 PLEKHH2 TBC1D5 CENPF ALPK1 EIF4G3 COMMD1 CDKN1A COBLL1 PIGA WIZ PLXNA3 FTO SLC16A10 RTTN GSTT1 KAT2B ZNF263 EPB41L2 PHF21A KCNMA1 BCL2L11 DAAM1 NBAS ANTXR1 RHOT1 ELP2 NBN TNRC6B OSBPL10 AVIL JUNB RIOK3 UBL3 DCAF10 ATXN1 ZNF503 S100P MAP3K4 SCD5 STK3 DIDO1 DNAJC1 UBFD1 SGK3 SIK1 RAB32 PODXL NFYC IGFBP3 TDRD5 SLC16A9 HECTD3 ARSG E2F2 JOSD2 ZNF84 HIC2 SMOX HOXA5 CES2 ZFHX3 NDRG4 H2AC18 DYRK4 MND1 TNFRSF10A MSI2 SERTAD1 CDT1 TFPI CHD9 OSBPL1A CADPS2 DPYSL4 ARB2A AEN NEU1 MAP1S ZC3HC1 FBXO32 BRWD1 CAVIN1 RHBDL1 RFC4 CDKAL1 MELK SGK1 SSBP3 UBE4B FRMD4A TUBA4A FAM234B FBXO8 KCTD5 STAMBPL1 KAT5 ZNF416 ZNF875 ATP2B4 AP1S2 SLC9A2 SMPD1 SFT2D2 ANKS1A PITPNM1 TAF1B P4HA2 FAM53C CCDC15 TOB2 ACAD10 QTRT1 GAA PMEPA1 SERTAD4 KITLG GALNT10 ANKRD10 MYB PDLIM5 KIF13B PMAIP1 KIAA0232 LRRC49 NUDT3 SNAPIN MCM3 COL7A1 TMED10 MR1 ZDHHC24 FAAH2 MYOF SND1 DCAF6 LMBRD1 POU2F1 GLI4 F2RL1 ORMDL3 MMACHC INPP4B SP6 EEF2K CLK1 NACC2 LMBR1 COQ7 PIGU SOCS1 LRRC28 ULBP2 ATF6 KRT7 SFXN2 VCF2 VAMP5 UBXN8 PLS1 CGN SUSD4 RNF4 CDC7 SLC22A17 SLC9A1 GGA2 CNTNAP2 MDM2 CYFIP2 SULT2B1 NSL1 PPP2R5C CARMIL1 MYO5A MIX23 SLC48A1 TRIM4 MLLT11 SPRED1 IDI2 NCAPD3 DDN PTPRK CEP68 BBX ZHX3 FRS3 KLHL15 RNF19B SKIC3 VPS8 WASHC5 IL17RA ZNF277 UBA5 GYG2 AKR1C4 MLLT10 TTPAL VWCE RAB30 OGFR DPYSL2 REEP1 CBX1 RAB31 ITGA5 SIN3B WDR4 LRRC8E PHLDA1 TJP3 IGF2BP2 HMOX1 CWF19L2 LARGE1 SESN2 DUSP8 GINS3 GPS2 FAM91A1 GPX2 RFWD3 ARHGEF6 STIM1 PPFIBP2 PLEKHB2 ERN1 TULP4 SIRT7 HYAL2 RAP2C DCUN1D2 TSC22D4 ENDOG MAP2K3 MTHFR NR4A2 AMPH MDK NOTCH1 STC2 CHD6 CABYR SIPA1L2 TSPAN9 UBE2L3 LANCL2 ITGB3BP NPL RBBP8 ANKRD28 C5 ITGA2 TMC6 LRBA ZNFX1 LRRC57 ZNF407 CDCA7 MRPS28 MFGE8 HRK IRS1 ZNF319 CENPM MAP7 FAM43A CYP1A1 MUC1 NCOA1 GABARAPL1 SLC10A7 CTDSPL ACACA KCTD13 CENATAC PHF14 SOX3 MED4 RHBDD1 SAP18 LYRM4 TIFA ADAM10 PRORP TRIP10 HSD17B12 TASP1 KCNS3 MED30 FHL1 ABCB6 NCAPD2 SEMA4D TRERF1 KCNJ8 ASAP2 MCM5 RGPD8 EPHX1 SEMA6A YEATS4 HLA-E ZNF444 HECW2 TERF2 AR ZSCAN5A ACACB PARD6A GRHL2 ATP11B AK1 NUP205 BMPR1A FCER1G ZNF35 SKP2 CENPK TRAF5 STX1A MYC UNG FLYWCH1 FIGNL1 ACAP2 INTS9 CYP26B1 WDR73 BTG2 TBC1D22A SKAP2 CTPS2 ATG7 LSR NEBL RABEP1 PMP22 SPHK1 LYPLA1 STX2 LRP1B DTL NFIX SMAD6 MSL1 RNF144B MIPOL1 PTPN4 CADM1 GINS2 ZBTB48 TRAF4 DEDD2 MCM7 NSMCE2 PCDHA4 REEP5 THAP10 TPM2 BECN1 PRODH NHLH2 MPV17L2 BCHE SLU7 TUFT1 TNFSF9 FSTL3 TUSC2 SUPT5H TMEM222 PTPN6 COL4A5 ELP3 PRRG4 RAPGEF5 MPHOSPH9 STAM2 ATG4C TTLL5 SIL1 RNF146 SH3KBP1 RNF25 HUWE1 MAPKAP1 PECR DERA ZNF707 MGAT4B KIF12 H2AC20 GAB2 MAP1LC3B HLCS ITPK1 FAM110B KIAA0586 FNTB PARP6 ATP9A TRPS1 PPP2R3C ACYP2 INTS3 SNX7 PDSS2 DCLK1 PRKDC HEXIM1 DKKL1 ME1 HFE XPC DENND1A TMTC4 SCNN1A COQ10A RAB3GAP1 TTC38 ATG5 SAT1 INPP1 WDR70 ISG15 INTS4 NFS1 CRYL1 MFAP3 RBCK1 NTN1 SVIL SESTD1 DPYD EPHA2 TRIM44 MID1 GRB7 MNAT1 SMC2 TRAPPC9 H2BC21 GPATCH2 EXOC2 ARID2 LAMP3 CENPT LRRC1 INCA1 SLC35A3 ZYX ADM2 CENPQ XPO4 STAU2 LIMA1 CDK9 AMOT RGS2 DUSP10 H2AC19 SNX24 EML1 PDS5B TANC2 ALB FANCL SPC25 ADSL SLC38A7 RXRA PCDHB16 SRGAP2 HOMER3 MAP3K5 SYTL4 DNASE1L1 CDCA3 ANKRD11 FZD5 JSRP1 HNRNPL EGR1 ZNF618 RMND1 S100A13 BLOC1S2 CLP1 HELLS PARD3 UBE2E2 ERCC2 PPP3CA ITCH AGTPBP1 EXOC6 MVP PLCH1 EP400 TTC23 ABCC3 TUBB2A ALMS1 SMARCAD1 PHYH NHERF1 SETD1B CLASP1 GDI1 KIF18A USPL1 RHOU SLC27A2 NEK1 CAMK1D CMIP ALCAM SMC6 SYNCRIP ARFGEF1 SNX10 PPP2R5E VASN CCN2 SDCBP LRTOMT IL4R GRB14 ANGPTL4 TLE1 GBE1 ANXA6 ASCC3 RPP25 MBD1 WAS NUP62CL SH3RF1 RALGDS TBC1D4 RNF130 AFF3 DR1 GPR37 TBC1D19 PTPRG SCGB2A1 APH1B ERMAP IGFBP5 WWC1 PRICKLE2 DYNLRB2 KLF4 EVL THSD4 SLC25A13 MYO9A

Column: 12906_2021_3340_MOESM6_ESM.xlsx-Centrality_Analysis-Unnamed_5
Genes (1669): FAM53B MNAT1 COMMD10 HPCAL1 RRAGC PGM2 MYB OPA1 PRKCZ B4GALNT1 MYL5 SLC25A26 PORCN DDX46 MATCAP1 SKAP2 LGMN CASP3 CDKAL1 VEGFA ANKMY2 MMD RCAN1 PRLR GCLC UCHL1 GPHN CREB3L2 RASSF1 SLC4A2 DCAF6 SENP7 FBXL6 PBX1 PSMG2 GRHL2 ALAD SMYD2 VAT1 DDX10 ARRB1 H4C5 PKP2 FBXW5 PXDN MTSS1 ZNF317 ELOVL6 FARP1 AGR3 GAS6 PLCB1 SMPD1 TBL1X FLCN CDK5R1 CENPE MAFG NUDT3 RNF11 LFNG INTS4 RAB11FIP3 BEGAIN MID1IP1 TYK2 CHCHD3 SMAP2 TTC6 FAM110B MSL1 RABGAP1 STK39 ADD3 ERI3 SOX13 RNF34 MED9 PPM1K EPS8 HPN CORO1C EXT1 ATF2 CYFIP2 PPP4R4 ASCC1 STX19 ISG20 DAGLA MINDY4 NRAS ZHX3 RHOT1 VASH2 HMGCS2 IMPA1 RSRC1 ZNF264 ETS2 ANKRA2 TBL1XR1 MARVELD2 KIAA0586 WWP2 SORT1 TTC27 TCIRG1 FOSL1 CEP70 MRPL48 INPP4B ARSB TAF4 NUP93 DPYSL2 KATNIP NHERF1 SCML1 DDN ZNF211 ZNF160 BFSP2 KRR1 MATN2 KLK10 STX2 MAFF POGLUT3 UHRF1 TPP1 HSPA2 DENND5B CENPA SLC25A13 TUBB NSMCE4A PRORP DVL2 DNAJB14 RBPMS SEMA6A ARID2 MTUS1 PDS5B BMF TRIM5 MAP3K4 NCK2 ELMOD2 SLTM ZNF526 CCDC15 CENPF INPP5A KIF14 CRTC2 DPP7 TMEM222 ELOVL4 CXCL12 TJP3 HBEGF CCNB1 ZNF564 ITPR1 BBX MACROH2A2 VASN CCNJ DUSP5 DNASE1L1 SYTL4 PHACTR2 MRPL1 RND1 PTPN2 HSD17B12 FRMD3 P2RY11 DCP1A CDKN1A PSMC3IP NFYC BBS2 H3C10 ARX HES1 ZNF286A KCNMA1 FAM193B BAG3 MGMT IDH1 CENPV ZNF397 LRRC28 SFN DHX58 RBM47 TRMT1 PARP6 HNRNPH3 CYTH2 TRMT61A UBAC2 GPR137C MYC HOXB7 ZNF609 IFITM3 LANCL2 NXF1 RNF25 ZBTB39 SNRPD1 GBA2 CTDSPL EGF ANO10 TESK2 USP16 HSPB8 SERGEF TPM2 PSMB8 SVIL FBXL17 CDC42BPA MAPK7 ZCCHC9 ZMYND8 ITPK1 KLF11 LMNB1 CCNF RNGTT ANO6 ANGEL1 SLC3A2 CLEC16A SOX2 TOP2B BCAS4 F2RL1 WDR25 EFHC1 PIK3C2B TUBGCP6 TRPM2 IPO11 SCARA3 OSGIN2 PEX14 G6PD UGCG PSTPIP2 TMEM150A FOXJ1 GBE1 SLC25A36 ZNF407 EML4 ALCAM DNAJB9 SMARCA1 EPHB6 GNAQ CMTM1 MAFB PARVA GSTM3 PPIB MAD1L1 TPX2 ELP3 RHBDD1 ZNF827 FMO5 CAPN5 DCDC2 SLC7A5 OLFML3 RIT1 ASAP1 UBE4B PPP2R5A TUBA4A SGO1 PUM2 ZNF845 ATG10 AGPAT2 SHC1 SPTLC2 ZFHX3 DMAC2L ENO3 MAP3K20 FTL GSK3B LIMCH1 NRBF2 DDX27 TSC22D4 SNX11 GFOD1 HIBCH RNF103 GRAMD4 PROM2 FGD3 DGKE CUL7 HS1BP3 TANC1 ZNF707 PDGFC KCTD13 MYO1B SLC39A11 TP53RK UBE2N B9D1 SLC25A42 MED26 MTMR11 SYNM FAM13B TOM1 MAP7 ASXL1 SLU7 SHROOM2 PHYH ASPM HHEX HSPA6 COQ10A CTSK IFT122 GPR3 LRP8 RGL1 SRXN1 ZNF200 PRMT3 GLRB THEM4 STEAP2 RNF130 AOC3 FTO MCUB H3C4 APOL2 TRAK1 PCK2 TMEM80 ZNF77 CCNA2 SREBF2 CSNK1G1 RNF146 GEMIN5 RFX7 SOX4 GCH1 PTPRK OSBPL10 CSGALNACT2 UBE3A ESR1 PCNT PSMA2 SAT2 MUC20 LMO2 ZC3H14 SNX29 ZNF280C MAP3K1 S100P EIF5 SIL1 RDH10 CTNNBIP1 MRPS28 FNDC3A RASL11B RXRA CERK GABARAPL1 NEDD4L ZNF416 ARSA PRDM4 MLH1 GATA3 COP1 TSEN2 DUSP8 ZHX2 ENG THADA GAN NINJ1 IRF1 PSMA7 STAU2 DBP HNRNPA3 HSDL2 CCDC86 BCAS2 TSR1 DIP2C RNF4 H3C6 HS2ST1 COPG2 C2CD2 DEPDC1B LRRC49 SLC27A3 RSF1 PVR PUSL1 KCTD3 PGM1 PMAIP1 PSRC1 MYO6 RNF144B OSTM1 PPM1D KCTD5 EPS15L1 LSR EYA2 OLR1 B4GALT1 RASA1 RHEBL1 HLA-A GNA12 MAP1S BRWD1 UBL3 NSMCE2 PDLIM7 SLC4A7 DAAM1 NFIX BABAM2 PHC3 OVOL1 PCF11 UHMK1 FNTB PHF1 ZNF18 STBD1 CEP192 VPS18 RYK ZNF844 FKBP5 RAB3GAP2 NUAK1 MYLIP FER DDX41 H4C3 NFIL3 PPP3CA NR2C2AP LRWD1 VWA5A GRB10 JPH1 SEMA3C IGF1R WDR19 FOXO1 TOP1MT PELI1 DTNA PIGN VPS36 MAP3K11 PDCD4 ABHD6 LTO1 RABEP1 GNPDA1 PACSIN1 ASNS ZNF28 USP13 TMEM139 MACROD1 COL12A1 RAD9A CYB5A TERF2 SKIC3 DYNC2H1 LMF2 PEPD MCM3 IFRD1 TBC1D5 PTPN13 VAV2 CYP1A2 OPN3 RNF216 FASTKD4 RERG ZFYVE27 DTD1 CD47 SLC16A9 TCEAL9 RAD23B MAGEA1 TDRKH PRDM10 USP34 SLC44A1 ABTB1 SRGAP2 GATD1 LARS2 CCHCR1 NUMBL MAPK6 BTN2A1 GAB2 ZMIZ1 NSDHL BMPR2 MPV17L2 CBR3 OSBPL8 PGF PTBP2 CPEB4 SETX DYNLT3 CENPQ GOLGA3 FEM1B ZSCAN21 GINS4 PARN TRIB1 PRICKLE2 PIP4K2C EPSTI1 XYLT2 SLC6A9 USPL1 POLR3B MID1 IGFBP5 TMEM33 CLK1 KYNU ENDOD1 NAMPT NTN4 WDR7 EEFSEC SIPA1L2 BCL10 TRIM68 HSDL1 ITPRID2 SLC7A11 NR5A2 SIK3 CPEB3 NUF2 MBD1 BEX2 DNAI7 LRRC8E THSD4 LRFN4 SIRT2 MSRA CAB39L SHISA2 PTGFRN ANAPC10 ELAVL1 TBC1D22A CYP1A1 ENO2 TSC22D2 NDRG3 SH3PXD2A VCY MAPT NCAM2 GLA DIDO1 CHEK2 RETSAT SPATA7 PDS5A GRAMD2B YOD1 PANK1 NMNAT3 PYCARD RPS6KA5 HERC5 SDCBP2 PPP2R5B IMMP2L ZNF503 RBCK1 RHOG TYW1 EXOC2 ANTXR2 CASP4 CWF19L2 POU2F1 DNAJC5 PPP2R5C ADGRV1 ZSWIM6 TMCO4 TNFSF13B ZNF3 ERGIC1 ARID5B TLNRD1 ZNF511 CAP2 LNX2 FAR1 IFT140 SLC12A2 GRPR HSD17B4 SMARCC1 IGSF3 CITED4 ACAD10 MAP2K5 PDGFB CTPS2 MAP1LC3B GSTZ1 AP3M2 RASD2 ENAH ZNF574 USP6 DRC9 PCNX1 PLXNA3 PAM SWAP70 ERMAP EXT2 REPS2 PCYOX1L SLC25A12 KIFAP3 CA12 NUP210 TPD52 ST7 CITED2 R3HDM1 CDK5RAP2 RNMT NIN KCTD6 ATL3 UBL7 ZFAND3 CTNNBL1 FAM91A1 SQSTM1 TTLL3 ZNF135 ATL2 SEMA3F NUAK2 GALNT10 PNO1 ATG7 HACL1 CLASP1 CDKL3 DGAT1 WWC1 LAMC1 TJAP1 LPP ABHD5 MRPL54 RAP2C CANX MKI67 RAP1GDS1 ZNF266 DDIT3 PLEKHG4B CCNYL1 ADCK1 ARHGEF10 RAB3GAP1 NKIRAS2 UBE2E2 TRAPPC9 SCIN TNNI2 SMYD3 CALCR ATF3 PPP1R15A RABL2A ELP4 IFT74 RGS2 EEF2K NOB1 PLA2G4C RAPGEF6 CLCN7 MR1 CNNM4 GMIP PRELID3A ZMYM4 ATG16L2 FBXW7 EXOC4 CRIM1 ZNF462 FAM53C GPAT4 ABTB2 AEN DIAPH3 CALCOCO1 CHKA GLDC PLPP3 PLCG2 SERPINA6 ARHGAP21 ABRAXAS2 AP3S2 DYRK4 FCHSD2 AMDHD2 FBXO6 SERTAD4 ZBTB4 ARL15 ASAP2 SELENOK BET1L ID1 MYD88 TTK RBM25 PITX1 TSPYL6 RAB22A MLLT10 DIXDC1 GLG1 ASCC3 TRIP6 GTF3C4 HTRA1 ZNF646 SLC7A6OS LRP5 KRT15 KIAA0232 MCOLN1 CDC42SE2 PPP2R2C REEP1 ZBTB48 AXIN2 FAM117B ZNF354A MSRB3 COQ10B H2AC18 SPTLC3 CRIP2 ZNF277 ADK KLHL9 MTX3 HSD17B14 HTATIP2 NOTCH2 GSTT2 ZCCHC7 SHBG FSTL3 MYO9A GNB1L RIN2 HOMER1 AKIRIN1 VEZF1 PIM2 DLG2 MTMR12 CPD MPP7 RHOQ ABCG1 CHD1L NUP42 CADM1 EPN3 ZNF263 TXNRD1 INVS KLC3 CEP135 MORC2 ERRFI1 SSH2 CCDC6 PARD6A WDR43 MICAL1 TULP4 LPAR1 RAD17 KLHL15 RGMA SLPI VCL ZNF79 ZNF468 ZNF687 RAP1GAP BATF RHBDD2 HMGCL PIGK STC2 ST6GAL1 INTU ANXA6 PRKAB1 DEF8 ZNF408 SPG11 IRF7 IFT172 NUB1 ZNF33B HNRNPC NDUFS4 RAI14 TBC1D2 EDARADD ATG5 TRIM27 CARMIL1 H2AC20 TIGD6 MAPK12 PPP2R3A EML1 WWP1 IGF2BP2 ZNF75A KIF16B FAM43A IFIT2 TNRC6B USP11 RIOK3 ATP7B SBF2 NOL8 RPL37 SASH1 PLEKHB2 CEACAM1 BCAS1 ARHGEF18 CMTM8 UBE2J1 PGR ARHGAP15 CBLL1 STK3 SHROOM3 CCNY E2F7 ISG15 IRS2 ASB3 TRIM2 KLHL13 FBXL12 GHR ST8SIA1 PPM1H DOCK7 TRRAP TGIF1 COBLL1 EIPR1 CROT GTF3C1 TGIF2 TMEM115 ATG2A H2AC21 WDR45 TRIM25 CMIP TNFAIP2 NUMB HLA-E FHL3 STARD13 MAD2L1BP SLC6A8 FEZ1 ATMIN FLNB DIS3L2 TUBB2A TMEM177 NMT2 SNX16 AR TRIM24 FOSB ZDHHC17 TASP1 STX1A TTC9C PRKCH MYOF HOXC8 CHST12 EIF5A2 CGNL1 ASTN2 TYW1B H4C8 GTF2A1 TNFRSF10B INSM2 CSPP1 NR1H3 SLC41A3 AVEN ABCD1 ACOT7 SBDS INTS9 ARHGAP19 NDE1 PPFIBP2 PLXNA1 PREP NBN LONP2 MTF1 AMACR ECE2 DERA PKMYT1 JARID2 SAP18 MKX CKMT2 FOXA1 RAPGEF5 CADPS2 KRT86 FAM120A MX1 PFKFB3 EEIG2 OVOL2 CRADD ZNF616 NFIB HOXC4 ZNF33A GNG12 SATB2 LAMP3 RPP25 NETO2 SSBP2 FAF1 SHANK2 WAS MFGE8 SMARCA2 SPPL3 KIF20B FUBP1 ADARB1 MTA3 FXR2 RFX1 SLC39A14 MCF2L LRIG1 KCTD2 EIF2AK4 TACC2 TSPAN9 SH3KBP1 RAPGEF2 ITFG1 SERPINB1 NME7 XAGE1B APP KRT4 GAD1 LIN37 PLPP2 XPO4 SCGB3A1 LARP4B VAMP5 PALB2 MPRIP NOCT SRR DAG1 PRNP LRRC1 LRIG3 GALK2 TARS1 MED27 ATF6 NOLC1 PIBF1 FAM20C KLF4 BRSK1 LAT AFF3 MYRIP CXCR4 SAT1 HSPH1 ATP5MK ANTXR1 IFI30 KIF13B ZNF836 SKIL PODXL TRIM39 GADD45A SH3RF1 AMMECR1L PSAT1 RAB3IL1 FAM167A LEF1 MTHFR PLCXD1 TCF12 ARSG SENP5 CBR1 RCE1 MT1X TLCD3A H3C1 STAMBPL1 LMF1 KIF18A RELL2 HCCS ETNK1 HYAL1 GPX2 HMOX1 ZSCAN29 MYO5A TRIM38 SNX10 XBP1 UVRAG RDH5 BIVM NQO2 MSH6 DCBLD2 EIF4EBP3 HIBADH HNRNPL SORL1 PLEKHO2 TYMS PCDHB5 E2F6 HBA2 ZNF598 KIF20A CDKN2B ITPKB PARS2 EHF PIK3R1 PDLIM3 SAV1 TECPR1 ZNF250 ZNF761 GRM2 PAPSS1 MTHFD1L EXO1 LTBR MBNL1 CHD7 FLAD1 ZNF23 APBA3 TNFSF9 GNGT1 BACE2 TSKU SEMA4D LYN CASK PELO NFKB2 DBR1 ACAD11 DKKL1 NXN USP9X FBP1 KRT18 STK40 RALGAPA1 TRAM2 M6PR DSC2 ZNF614 MAN2A1 PARP14 PHETA2 ABCF2 TBCD ETV6 DYM ALDH3B2 LRRN2 MIPEP ESAM NSUN6 EPHX1 RAB28 SSBP3 MYH10 RAB32 CLIC3 PDSS2 RBKS BAX ARRDC2 OLFM1 NRIP3 DPY19L1 LCLAT1 THAP10 SYT15 KDM6B LYRM4 RBMX THBS1 IRS1 SND1 FBXL20 LAMB1 GPRC5A ATXN1 STX3 ZBTB42 TOB2 JOSD2 HMGCR KIF11 ARL1 SLC25A19 ZNF426 RUNX1 FSCN1 MAP1A MC1R ZNF532 PATJ LMBRD1 DENND1A VAV3 HERC1 CDC20 PARD3 PHKG2 GMDS DUSP14 SNAPC3 NPC1 KAT2B INTS3 TEX2 HIC2 CLEC3A KIAA1671 GTF2H1 EXOC6 RIOK2 PACC1 LRRC31 MAN1C1 ANXA1 HELZ TBC1D19 CDC25B IDI2 GREB1 ANKS1A OSGIN1 RC3H2 DDAH1 PLEKHA2 MON1B PTK7 FRMD8 PAPSS2 FBXO32 HLA-G RTN4IP1 NOP2 SURF2 ATP2B4 PITPNM1 DDRGK1 LRBA CHCHD6 RPS6KA1 INTS5 PLOD2 TTLL5 NUBP1 ANKMY1 ZFYVE1 BLOC1S2 IPO13 WRN NCKIPSD MYO10 NASP PSMD5 CHD9 MVD TRIM44 SNX24 WDR81 MKLN1 ULBP2 TBC1D4 ZBTB43 MAP2K4 BCL6 UPF3B BLM PBX3 FGFR1OP2 PELI3 SUCLG2 SMAP1 IRF3 STXBP5 HERC2 NEK1 SLC43A3 AP3B1 GRB14 ATRN NEBL AIG1 RAP1B DLGAP5 KLHL21 SUPT3H ANKRD6 HIPK2 ZNF362 MSI2 MAP4K4 ING3 MT1F PMPCB NEU1 TDRD3 LRRC8A MED14 NEO1 LHPP ARRDC4 CLYBL EFEMP1 CBS CHM DYRK2 PLEKHO1 PAK1 STAG1 HECTD2 RNF149 HPS5 TMF1 ASS1 SIPA1 LMBR1 ZNF626 PTGER3 COMMD1 ABCB6 FARS2 FNBP1L NR2F2 FBXO45 NARS2 ADGRG6 TLE1 RETREG1 SACK1D RP2 DYNLT2B TENT5A PIGA TOP2A NCOR1 ITGB5 PIGU HNRNPD ARID4B HEY2 CGN MAPK8IP2 CBLB RNF10 PPP2CB PIK3CB NOAZFP SIRT1 ZNFX1 ARL5B PTPN3 TSEN54 PMEPA1 SH3RF2 CD99L2 STX8 FNDC3B SOX9 MED13L XRCC3 LIMS1 MYO5C TOR1AIP2 WDR70 CCNT1 RNF8 FICD MCM3AP ADHFE1 SULF1 SCAPER TRPS1 SPDEF PROS1 AP1G1 RPL28 PREX1 KLHL11 ZNF213 CLASP2 NDEL1 GAL PDZD2 DNAJC15 DENND4C NVL SGK1 HK1 SGK3 SMAD6 B3GALT6 R3HDM2 POLR2D TNF ZBTB6 HYAL3 PACS1 PLS1 DCUN1D2 ARHGEF3 PKP4 OSBPL3 IDS TTPAL ESR2 ZNF525 GATA2 CNOT6 DKK1 CLMN RECQL4 SAMD9 RRAGD CABLES1 SESN2 ZNF248 GTF2F2 CRYL1 SUMF1 TP53 BCL2L1 TNFRSF10A BRAF PWWP2A AKR1C3 NUP50 ID3 VPS8 SKAP1 AHI1 ELF4 AKR1C4 LRRC57 NCOR2 WWC3 MBNL2 SYNJ2 ABCC3 KLHL28 WDR73 MAPKAP1 DCAF15 RBM20 TRERF1 BCAR3 A4GALT SETBP1 ASTE1 NMD3 DOP1B MAP2 BCKDHB MYCBP2 FRMD4A PLEKHA6 ADCY3 ZNF280A PFKFB2 REEP5 B3GAT3 PHF21A ALDOC BLVRB ITCH LPAR2 UBFD1 AKR1C2 LSM14A NECAB2 SRGAP3 PCCA SLC25A25 GPD1L CCNO BAZ2B SLC30A1 PALM2AKAP2 XRN1 ITGA2 ASB6 ARHGEF6 KRT19 BEST1 NTN1 MINDY3 BMPR1A PPP2R5E MOSPD2 TMEM131 RAB40B PLCH1 DUS3L GALNT11 CD14 CARS1 PCCB RNASEH1 ATM EHBP1 HLTF GCLM SPSB1 HMBS CDC42EP1 H2BC9 EVL MLLT11 XPR1 PLCE1 TTC12 POLA1 ZGPAT UPP1 SLC22A23 SH2D4A SERPINA10 MFAP3 JAK1 COBL FXYD3 TSPYL2 GOLM2 COL4A5 APH1B ACVR1 KCNG3 PEX13 PPT2 NCAPD2 ZYX SLC41A1 ACBD6 GRIA2 PDCD6IP POTEF PLD6 ARFGEF1 CCN1 SDCBP KMT5B VPS54 RNASEL PGD MED4 NCOA1 HNRNPA0 SRI SLC10A3 COMMD7 ZBTB46 ATP9A NFKBIZ HTRA2 NFIA AKAP13 CEP63 PDRG1 RTTN IGBP1 THAP7 H4C15 KCNF1 CCN2 OSBP2 JOSD1 KANK1 TYW3 TNS3 AUTS2 SLC35A3 SOCS1 H3C14 EPOR SP6 FERMT1 IFT70A SGSH KCTD1 ARHGEF12 AHNAK PAFAH1B1 CAMK1D ROR2 KIAA1143 OGFR DNAJA4 BTRC PHKB GK PTK2 USP6NL RAPGEF1 EP400 SPATS2L RALGPS1 MBOAT1 ARB2A SUSD3 CENPO CDCP1 TRIM65 UBE2D2 RPTOR MICA FJX1 OSBPL1A SLC9A2 HCST AGL SPIRE1 THUMPD2 CHD6 BBS9 FAM114A1 PTPN4 SRBD1 PTPN14 APOE PPP1R12C ACACA SYNE2 LYPD3 COG5 HNRNPA1 GPATCH4 NPL CCDC127 MEX3C ADRM1 SPINK4 CMYA5 AURKA COG7 SPTBN1 ANKIB1 MTMR2 DNAJB4 SLC9A1 IKBKG RSBN1L INHBE
